Paper: PMC8894813
Source: Rummagene, which extracts columns of genes from supplementary tables. Genes are given as human symbols even where the study used another organism, and not in the table's order.

Column: Table1.XLSX-Table_S1-Gene_symbol; DataSheet1.xlsx-Abundance_table-Gene_symbol
Caption: Click here for additional data file
Genes (1619): AAAS AASS ABCB7 ABCB8 ABCE1 ABCG4 ABHD10 ABHD11 ABHD16A ABHD16B ACAA2 ACAD10 ACAD9 ACADL ACADM ACADS ACADSB ACADVL ACAT1 ACE ACO2 ACOT13 ACOT4 ACOT7 ACOT9 ACP1 ACR ACRBP ACRV1 ACSBG2 ACSF3 ACSL1 ACSL3 ACSL5 ACSL6 ACSS1 ACTC1 ACTG1 ACTL10 ACTL7A ACTL7B ACTL9 ACTR1A ACTR1B ACTR2 ACTRT1 ACTRT2 ACTRT3 ACYP1 ADA ADAM2 ADAM20 ADAM32 ADAM7 ADCK5 ADCY3 ADGB ADGRF1 ADO ADPRS AFF4 AFG1L AGK AGO2 AGPAT2 AGPAT3 AGPAT5 AGXT2 AIFM1 AK1 AK2 AK3 AK7 AK8 AK9 AKAP14 AKAP3 AKAP4 AKR1A1 AKR1B1 AKR7A2 ALDH18A1 ALDH1A1 ALDH2 ALDH3A2 ALDH4A1 ALDH5A1 ALDH6A1 ALDH7A1 ALDOA ALDOC ALKBH6 ALMS1 ALPL AMZ2 ANGEL2 ANKAR ANKEF1 ANO5 ANPEP ANXA1 ANXA2 AP1G1 AP1S2 AP2S1 AP3S1 APMAP APOO APOOL APRT AQP7 ARF4 ARF6 ARG2 ARHGDIA ARIH2 ARL1 ARL3 ARL8A ARL8B ARL9 ARMC12 ARMC3 ARMC6 ARMC8 ARMH1 ARRDC5 ARSA ART3 ASB5 ASPH ASPSCR1 ASRGL1 ATAD1 ATAD3A ATL3 ATM ATP1A1 ATP1A3 ATP1A4 ATP1B3 ATP2A2 ATP2B4 ATP4A ATP5F1A ATP5F1B ATP5F1C ATP5F1D ATP5F1E ATP5IF1 ATP5MC1 ATP5ME ATP5MF ATP5MG ATP5MK ATP5PB ATP5PD ATP5PF ATP5PO ATP6AP1 ATP6V0A2 ATP6V0C ATP6V0D1 ATP6V1A ATP6V1B2 ATP6V1C1 ATP6V1D ATP6V1E2 ATP6V1H ATP8B3 AUH AXDND1 BAG2 BAG4 BAG5 BAG6 BANF1 BANF2 BARD1 BASP1 BBOF1 BCAP29 BCAP31 BCAT1 BCL2L14 BCLAF1 BCS1L BHMT BID BLMH BOLA3 BPHL BPIFA3 BPTF BRD4 BRI3 BRI3BP BRWD1 BSG BTBD16 C10orf62 C1QBP C1orf185 C2orf69 C6orf136 CA2 CAB39 CABCOCO1 CABYR CALM3 CALR CAMK2G CAMK4 CAND1 CANX CAPG CAPZB CARHSP1 CARS2 CATIP CATSPERT CBR4 CBY2 CBY3 CCDC127 CCDC136 CCDC138 CCDC146 CCDC150 CCDC159 CCDC160 CCDC18 CCDC180 CCDC183 CCDC188 CCDC27 CCDC30 CCDC33 CCDC38 CCDC39 CCDC40 CCDC42 CCDC60 CCDC77 CCDC81 CCDC83 CCDC88B CCDC90B CCDC91 CCHCR1 CCIN CCNY CCT2 CCT3 CCT4 CCT5 CCT6A CCT6B CCT7 CCT8 CCT8L2 CD47 CD59 CD63 CD9 CDC14B CDC34 CDC42 CDC50A CDH22 CDK2 CDK8 CENPA CENPV CEP128 CEP135 CEP44 CEP70 CES5A CETN1 CETN2 CFAP100 CFAP119 CFAP126 CFAP144 CFAP157 CFAP161 CFAP184 CFAP20 CFAP206 CFAP210 CFAP251 CFAP263 CFAP299 CFAP43 CFAP44 CFAP45 CFAP46 CFAP52 CFAP58 CFAP61 CFAP65 CFAP68 CFAP69 CFAP70 CFAP74 CFAP77 CFAP91 CFAP97D1 CFD CFL1 CFL2 CHCHD3 CHCHD5 CHCHD6 CHD3 CHDH CHRDL2 CIBAR1 CIMAP1A CIMAP1B CIMAP1C CIMAP2 CIMIP2A CIMIP2C CISD1 CISD3 CKB CLEC16A CLGN CLHC1 CLIP4 CLMN CLPB CLPP CLSTN1 CLTC CLU CLXN CLYBL CMTM2 CNBD2 CNEP1R1 CNIH4 CNOT1 CNTLN CNTRL COASY COG6 COIL COL18A1 COPS4 COQ6 COQ7 COQ9 COX4I1 COX5A COX5B COX6A1 COX6B1 COX6B2 COX6C COX7A2 COX7A2L COX7C CP CPA1 CPD CPE CPOX CPS1 CPT1B CPT2 CPVL CRABP1 CRAT CRISP1 CRISP2 CRK CRNKL1 CRYL1 CRYZ CS CSNK1A1 CSNK1G2 CSNK2A1 CSNK2A2 CSNK2A2IP CSNK2B CST11 CT83 CTDNEP1 CTRB2 CTSB CTSD CTSF CUL3 CUL4B CUTA CUTC CYB5B CYB5R1 CYB5R3 CYC1 CYCS CYLC1 CYSTM1 DAZAP1 DBT DCAKD DCDC2C DCST1 DCST2 DCTN2 DCTN3 DCTN5 DDI1 DDRGK1 DDX1 DDX3X DECR1 DEFB1 DEFB125 DEFB128 DENR DERL1 DERL2 DES DESI1 DGKH DGUOK DHODH DHRS1 DHRS4 DHRS7B DHTKD1 DIABLO DLAT DLD DLEC1 DLST DMAC2L DMD DNAH1 DNAH10 DNAH11 DNAH12 DNAH17 DNAH2 DNAH3 DNAH5 DNAH6 DNAH7 DNAI1 DNAI2 DNAI3 DNAI4 DNAI7 DNAJA1 DNAJA3 DNAJA4 DNAJB13 DNAJB4 DNAJB6 DNAJB8 DNAJC11 DNAJC19 DNAJC5 DNAJC5B DNAJC5G DNAL1 DNAL4 DNALI1 DNASE1 DNPEP DPP4 DPP7 DPY19L1 DPY19L2 DRC1 DRC10 DRC11 DRC11L DRC2 DRC3 DRC4 DRC5 DRC7 DRC8 DRC9 DSP DST DSTN DTYMK DUSP21 DYNC2I1 DYNLL1 DYNLL2 DYNLRB2 DYNLT1 DYNLT2 ECH1 ECHDC3 ECHS1 EDDM13 EEF1A1 EEF1E1 EEF1G EEF2 EFCAB3 EFCAB5 EFHB EFHC1 EFHC2 EFR3A EIF1AY EIF3E EIF3F EIF3I EIF3M EIF4A1 EIF4A2 EIF4E EIF5A EIF6 EIPR1 ELOB ELOC ELSPBP1 ENKUR ENO1 ENO3 ENO4 ENTR1 ERI3 ETFA ETFB ETFDH ETHE1 EYA2 EZR FAAH FABP5 FAHD1 FAM162A FAM170A FAM170B FAM186A FAM187A FAM221B FAM24B FAM3C FAM81B FARS2 FAXC FBXO36 FCGBP FDX1 FDXR FH FHL1 FHOD1 FIBCD1 FIS1 FLAD1 FLNB FLVCR1 FN1 FN3KRP FNDC8 FSCN3 FSD1L FTH1 FTL FTMT FUCA1 FUNDC2 FUT8 FXN G6PC3 GALC GANAB GAPDHS GARIN1A GARIN2 GARIN3 GARIN4 GARIN5A GARIN5B GARS1 GAS6 GATD1 GATD3 GBA1 GCLM GCSH GDE1 GDI2 GEMIN4 GFER GFM1 GFUS GGCT GGH GHITM GK GLB1L GLIPR1L1 GLIPR1L2 GLRX3 GLS GLUD1 GLUL GLYCTK GLYR1 GML GNB1 GNPAT GNPDA1 GNPTG GOLGA1 GOLGB1 GOT1 GOT1L1 GOT2 GP2 GPC2 GPD1 GPD1L GPD2 GPR161 GPT GPX4 GRINA GRK3 GRPEL1 GSG1 GSK3A GSK3B GSN GSR GSTK1 GSTM3 GSTO2 GSTT4 GSTZ1 H1-7 H2AX H2BC11 H3-3A HACD3 HADH HADHA HADHB HAGH HAL HBB HDAC11 HDHD2 HDHD5 HEATR4 HERPUD2 HEXA HEXB HHAT HIBADH HIBCH HINT3 HIP1 HK1 HMGB3 HMGCL HMOX2 HNRNPA2B1 HNRNPL HPRT1 HSBP1 HSCB HSD17B10 HSD17B12 HSD17B4 HSD17B8 HSDL2 HSP90AA1 HSP90AB1 HSP90B1 HSPA12A HSPA13 HSPA1L HSPA5 HSPA6 HSPA8 HSPA9 HSPB9 HSPBP1 HSPD1 HSPE1 HTATIP2 HTRA2 HUWE1 HYDIN HYOU1 IARS2 IDE IDH1 IDH2 IDH3A IDH3B IDH3G IDI1 IFT22 IFT25 IFT27 IFT80 IGBP1 IGF1R IL4I1 ILRUN IMMP1L IMMT INPP1 IPO4 IPO5 IQCF1 IQCF2 IQCF5 IQCF6 IQCH IQCK IQCN IQGAP2 IQUB IRGC ISCU ISOC2 IST1 ISYNA1 ITM2B ITPRIPL1 IVD IZUMO1 IZUMO2 IZUMO3 IZUMO4 KATNAL2 KCNQ3 KGD4 KIAA0930 KIAA1217 KIF21B KIF3C KIF9 KLHL10 KLHL28 KLHL41 KPNA4 KYAT3 L2HGDH LAMP1 LANCL1 LANCL2 LAP3 LCMT1 LCN12 LCN8 LDHA LDHB LDHC LEMD1 LETM1 LETM2 LETMD1 LGALS3BP LHB LIG3 LIN7A LIPE LMAN2 LMNA LMNTD1 LMNTD2 LONP1 LPCAT3 LPP LRGUK LRP2BP LRRC1 LRRC18 LRRC23 LRRC34 LRRC51 LRRC57 LRRC71 LRRC72 LRRC74A LRRCC1 LRRD1 LRRIQ3 LRRIQ4 LTF LTN1 LUZP2 LXN LY6G6C LY6K LYPD4 LYPLA1 LYPLAL1 LYRM4 LYRM7 LYZL4 LYZL6 LZTFL1 MACROD1 MAIP1 MAN2B1 MAN2B2 MAN2C1 MAOA MAOB MAP4 MARCHF10 MARCHF5 MARS1 MBP MCAT MCCC1 MCCC2 MCEE MCU MCUB MCUR1 MDH1 MDH1B MDH2 ME2 ME3 MED12L METAP1D MFF MFGE8 MGST3 MICOS10 MICOS13 MICU1 MICU2 MIX23 MLF2 MLYCD MMAA MMAB MMEL1 MMP2 MMUT MNS1 MORN2 MORN3 MORN5 MOSPD3 MPC1L MPC2 MPDU1 MPV17 MROH1 MROH2A MROH2B MROH5 MROH7 MS4A13 MS4A14 MS4A5 MT-ATP6 MT-ATP8 MT-CO1 MT-CO2 MT-CO3 MT-ND1 MT-ND2 MT-ND3 MT-ND4 MT-ND5 MTCH2 MTHFD2L MTOR MTRES1 MTX1 MTX2 MTX3 MUC4 MVK MYCBPAP MYG1 MYO9A NADK2 NAGA NAP1L1 NAP1L4 NAPA NAXD NAXE NBEAL2 NCSTN NDC1 NDUFA1 NDUFA10 NDUFA11 NDUFA12 NDUFA13 NDUFA2 NDUFA3 NDUFA5 NDUFA6 NDUFA8 NDUFA9 NDUFAB1 NDUFAF4 NDUFAF5 NDUFAF6 NDUFAF7 NDUFAF8 NDUFB10 NDUFB11 NDUFB2 NDUFB3 NDUFB4 NDUFB5 NDUFB6 NDUFB7 NDUFB8 NDUFB9 NDUFC2 NDUFS1 NDUFS2 NDUFS3 NDUFS4 NDUFS5 NDUFS6 NDUFS7 NDUFS8 NDUFV1 NDUFV2 NDUFV3 NFS1 NFXL1 NIF3L1 NIPSNAP1 NIPSNAP2 NIT1 NIT2 NKIRAS2 NLN NLRP13 NME1 NME2 NME4 NME5 NME7 NME8 NMNAT1 NNT NOL8 NOXRED1 NPC2 NPEPL1 NPLOC4 NPPC NPTN NRDC NSDHL NT5C NT5M NTMT1 NUBPL NUDCD2 NUDT18 NUDT2 NUP155 NUP188 NUP205 NUP210 NUP210L NUP35 NUP54 NUP58 NUP62 NUP93 NUTF2 OAT OAZ3 ODAD1 ODAD2 ODAD3 ODAD4 ODF1 ODF2 OGDH OGDHL OPA1 OSBP2 OTUB1 OTUB2 OXCT1 OXSM P4HB PA2G4 PACRG PAM16 PARK7 PARL PARS2 PC PCBP1 PCCA PCCB PCK2 PCMT1 PCSK4 PCYT1A PDCD6 PDCD6IP PDCL2 PDE10A PDE6D PDHA1 PDHB PDHX PDIA3 PDK1 PDK3 PDLIM5 PDP1 PDPR PDZD9 PEBP1 PEBP4 PEF1 PEMT PFKM PFN1 PGAM2 PGAM5 PGK1 PGK2 PGP PGRMC1 PGRMC2 PGS1 PHB1 PHB2 PHEX PHF7 PHKG2 PHPT1 PHTF1 PI4K2A PIP4P1 PISD PITHD1 PITPNA PITRM1 PIWIL1 PKD2L2 PKM PLA2G6 PLBD1 PLCD4 PLCZ1 PLEKHA7 PLK4 PLP1 PLPP1 PLS3 PMFBP1 PMM2 PMPCA PMPCB PNPLA7 PNPLA8 PNPT1 POC1B POC5 POLDIP2 PPA2 PPCDC PPEF1 PPIA PPIB PPIF PPIL1 PPIL3 PPIL6 PPM1A PPM1B PPM1J PPME1 PPOX PPP1CA PPP1CB PPP1CC PPP1R36 PPP1R9A PPP1R9B PPP2CA PPP2R1A PPP2R2A PPP2R2B PPP2R5A PPP2R5C PPP3CA PPP4C PPP6C PRCP PRDX1 PRDX4 PRDX5 PREB PRKACA PRKAG1 PRKAR1A PRKAR1B PRKAR2A PRKCQ PRM2 PROCA1 PRORP PROS1 PRSS21 PRSS37 PRSS54 PRSS55 PRSS8 PSAP PSMA1 PSMA2 PSMA3 PSMA4 PSMA5 PSMA7 PSMA8 PSMB1 PSMB2 PSMB3 PSMB4 PSMB6 PSMB7 PSMC1 PSMC2 PSMC3 PSMC4 PSMC5 PSMC6 PSMD1 PSMD13 PSMD2 PSMD3 PSMD6 PSMD7 PSMD8 PSMD9 PSMF1 PSMG2 PTBP1 PTEN PTGES2 PTGES3 PTPA PTPMT1 PTRH2 PUS7 QDPR QRICH2 RAB10 RAB11B RAB12 RAB14 RAB17 RAB18 RAB1A RAB1B RAB28 RAB2A RAB2B RAB39A RAB5C RAB7A RAB8A RACK1 RAD50 RADX RAE1 RALA RALB RAN RANBP17 RANGRF RARRES1 RBBP4 RBCK1 RDH13 RDH14 REEP5 REEP6 REG4 REXO2 RGS22 RHOA RIBC1 RIBC2 RIDA RMDN1 RMDN2 RNASE9 RNF138 RNF19B RNF32 ROMO1 ROPN1 ROPN1L RP2 RPIA RPL15 RPLP0 RPS13 RPS16 RPS5 RPS7 RRAGC RSPH1 RSPH14 RSPH3 RSPH4A RSPH6A RSPH9 RTCB RTRAF RXYLT1 S100A6 SAMD15 SAMM50 SAP30BP SAR1A SAR1B SARAF SARS2 SAXO1 SAXO4 SAXO5 SBDS SCAMP2 SCCPDH SCLY SCN2A SCO1 SCO2 SDCBP SDF4 SDHA SDHB SDHC SDHD SDR39U1 SEC11A SEC22B SEC61A2 SEC61B SEC63 SELENOV SEMA5A SENP8 SEPTIN10 SEPTIN12 SEPTIN3 SEPTIN4 SEPTIN5 SEPTIN7 SERAC1 SERHL2 SERPINB12 SERPINB6 SERPINE2 SERPINI2 SFXN4 SGSM2 SH3GL3 SH3GLB1 SHARPIN SIAH1 SIRT5 SKIC8 SKP1 SLC16A1 SLC17A5 SLC22A14 SLC25A1 SLC25A10 SLC25A11 SLC25A12 SLC25A13 SLC25A19 SLC25A20 SLC25A21 SLC25A22 SLC25A25 SLC25A3 SLC25A31 SLC25A32 SLC25A33 SLC25A35 SLC25A37 SLC25A4 SLC25A40 SLC25A41 SLC25A42 SLC25A5 SLC25A6 SLC26A8 SLC2A3 SLC2A5 SLC2A8 SLC30A3 SLC33A1 SLC36A1 SLC36A3 SLC37A4 SLC38A9 SLC44A4 SLC44A5 SLC45A2 SLC9B1 SLC9C2 SLFNL1 SMCP SMDT1 SMIM11 SMIM13 SMKR1 SMPD2 SMPD4 SNAP23 SNAP29 SNRPB SNRPD1 SNRPD2 SNRPD3 SNRPF SNRPG SOD1 SOD2 SPA17 SPACA1 SPACA3 SPACA4 SPACA5 SPACA9 SPAG16 SPAG17 SPAG4 SPAG6 SPAG8 SPAG9 SPAM1 SPATA18 SPATA19 SPATA20 SPATA24 SPATA3 SPATA31D1 SPATA32 SPATA4 SPATA45 SPATA6 SPATA6L SPATA7 SPATC1 SPATC1L SPATS1 SPCS1 SPCS2 SPCS3 SPEF2 SPEM2 SPESP1 SPG7 SPINK13 SPINK2 SPMAP2 SPMAP2L SPMIP1 SPMIP10 SPMIP11 SPMIP2 SPMIP7 SPMIP8 SPMIP9 SPPL2A SPR SPTAN1 SQOR SRI SRM SRP14 SRPK1 SRRM5 SRSF4 SSBP1 SSMEM1 SSNA1 ST6GALNAC2 STAT4 STIP1 STK33 STKLD1 STOML2 STPG4 STUB1 STX12 STX16 STX1B STX2 STX5 STX7 STXBP2 STYXL1 SUCLA2 SUCLG1 SUCLG2 SUN3 SUN5 SUOX SURF1 SYN1 SYNGR4 SYNJ2BP SYPL1 TAF1D TAMM41 TANGO2 TBC1D21 TBC1D31 TBC1D7 TBCB TBL2 TCP1 TCP11 TECR TEKT1 TEKT2 TEKT3 TEKT4 TEKT5 TEKTIP1 TEKTL1 TENT4B TENT5C TES TEX101 TEX13B TEX26 TEX29 TEX35 TEX36 TEX46 TEX47 TEX50 TEX51 TF TFAM TGM1 THBS1 THNSL1 THOP1 TIMCC TIMD4 TIMM17B TIMM21 TIMM22 TIMM29 TIMM44 TIMM50 TIPE1 TIPRL TM4SF1 TMBIM6 TMC7 TMCO1 TMCO2 TMCO5A TMED10 TMED7 TMEM11 TMEM126A TMEM141 TMEM144 TMEM177 TMEM190 TMEM191C TMEM202 TMEM208 TMEM223 TMEM239 TMEM268 TMEM269 TMEM38B TMEM65 TMEM70 TMEM89 TMEM95 TMPRSS2 TNFAIP2 TNP2 TOM1L2 TOMM22 TOMM34 TOMM40 TOMM5 TOMM7 TPCN2 TPI1 TPPP2 TPRG1L TPT1 TRAPPC2L TRIM17 TRIM23 TRIM36 TRIM42 TRIM45 TRIM69 TSC22D4 TSFM TSGA10 TSLIG1 TSNAXIP1 TSPAN8 TSSK1B TSSK2 TSSK4 TSSK6 TSTD1 TTC19 TTC29 TUBA3E TUBB4B TUFM TXN TXN2 TXNDC17 TXNDC8 TXNL1 TXNRD1 TXNRD2 TXNRD3 UBA1 UBA52 UBE2D3 UBE2J1 UBE2V1 UBE4A UBQLNL UBXN11 UBXN4 UBXN6 UBXN8 UCHL3 UFSP1 UQCC1 UQCR10 UQCRC1 UQCRC2 UQCRFS1 UQCRQ USE1 USP15 USP7 VAMP2 VAMP3 VAMP4 VAPA VAPB VCP VDAC1 VDAC2 VDAC3 VIM VKORC1 VKORC1L1 VPS13A VPS13C VPS13D VPS25 VPS29 VPS4A VRK3 VTI1A VWA8 WARS2 WDR37 WDR38 WDR64 WDR77 XIRP2 XPNPEP3 XPO1 XPO4 XPO7 YOD1 YWHAG YWHAZ ZAN ZBBX ZBTB8A ZDHHC20 ZG16B ZMPSTE24 ZMYND10 ZMYND12 ZNF250 ZPBP ZPBP2
